Paper: PMC12434835
Gene lists read by software from the paper's tables and supplementary files (Rummagene). Names were converted to human gene symbols, whatever the organism studied; row order is not kept.

Column: BMRI-2025-9897568.nxml-Table_1-PRDXs
Genes (7): PRDX6, PRDX5, PRDX3, PRDX1, ST6GALNAC4, PRDX4, PRDX2
